Paper: PMC8545900
Source: Rummagene, which extracts columns of genes from supplementary tables. Genes are given as human symbols even where the study used another organism, and not in the table's order.

Column: Table_1.DOCX-0-Gene_name
Caption: method (Livak and Schmittgen, 2001). The primer sequences used for RT-qPCR were shown in **Supplementary Table 1**  The primers for RT-qPCR used in this study  Click here for additional data file
Genes (14): ANXA8, BAX, BCL2, CCNE1, GAPDH, IDE, MYOD1, NUPR1, PCNA, RENBP, RHCG, RSAD2, TP53, USP18

Column: Table_1.DOCX-1-Gene_name
Caption: method (Livak and Schmittgen, 2001). The primer sequences used for RT-qPCR were shown in **Supplementary Table 1**  The primers for RT-qPCR used in this study  Click here for additional data file
Genes (11): CENPF, DES, KIF11, LRRC17, MSTN, MYBL2, NEB, SEMA3D, TNC, TOP2A, TUBB6

Column: fcell-09-685593.nxml--Unnamed_0
Caption: the transcriptomes between IDEsi-transfected (IDEsi group) and mock-transfected PSMSCs (NC group). A total of 6**2**  Top 20 downregulated differentially expressed genesKCNA1CPLX1LOC100157763HPGDLYPD5GALPGALXIRP2CLDN9PTGDR2LOC110260209KCNA3PCSK9IDECOL13A1MSTNLOC102165115LOC106510075XKR5SCN3A
Genes (16): CLDN9, COL13A1, CPLX1, GAL, GALP, HPGD, IDE, KCNA1, KCNA3, LYPD5, MSTN, PCSK9, PTGDR2, SCN3A, XIRP2, XKR5
